Paper: PMC5742808
Gene lists read by software from the paper's tables and supplementary files (Rummagene). Names were converted to human gene symbols, whatever the organism studied; row order is not kept.

Column: cancers-09-00160.nxml--Common_DE_Genes
Caption: processes, representing functional proxies of their mode of operation. This is further illustrated in **Table 9**  Top 5 Ranked Linker Genes resulting from ranked aggregation from Linker gene lists for bystander vs. control comparisons of datasets GSE18760, GSE12435, and GSE8993. Top enriched clusters are illustrated for each Linker genePSMD6PSMA2PSMA3PSMD14PSMC1
Genes (25): MMP1, MT1E, MT1H, ADGRG1, MT1B, ARC, CXCL1, MMP3, TSLP, CCK, PTGS2, PLA2G4A, MT1X, KYNU, TCIM, HSD11B1, EPHA4, LAMB3, CXCL5, GPR68, SLC16A6, NAMPT, MMP10, MT2A, SLC7A11

Column: cancers-09-00160.nxml--Common_Genes
Genes (11): NFKBIZ, G0S2, IL1A, SAT1, FGF2, MT1E, PTGS2, CXCL8, IL1B, CXCL2, TNFAIP3

Column: cancers-09-00160.nxml--Ranked_Linker_DE_Genes
Genes (12): ICAM1, TNFAIP3, IL6, ZC3H12A, BCL2, THBS1, PTGS2, BMP4, IL1B, MAFA, IL1A, MT2A

Column: cancers-09-00160.nxml--Unnamed_1
Genes (12): AHR, CHRNE, SGPL1, MECP2, PTGS2, LOXL2, BMP4, G0S2, IL1B, NFE2L2, IL6, LEPR

Column: cancers-09-00160.nxml--Unnamed_2
Genes (10): FGF2, PSMD14, PSMC2, PSMA2, PSMA3, PSMD6, PSMC1, IL1B, PSMC6, PSMD12

Column: cancers-09-00160.nxml--Top_5_Ranked_Linker_Genes_GO
Genes (5): ZC3H12A, BMP4, IL6, PTGS2, BCL2

Column: cancers-09-00160.nxml--Top_5_Ranked_Linker_Genes_MGI
Genes (5): BMP4, IL1B, LEPR, PTGS2, IL6

Column: cancers-09-00160.nxml--Top_5_Ranked_Linker_Genes_Reactome
Genes (5): PSMA3, PSMC1, PSMD6, PSMD14, PSMA2
